Paper: PMC12706401
Gene lists read by software from the paper's tables and supplementary files (Rummagene). Names were converted to human gene symbols, whatever the organism studied; row order is not kept.

Column: PSP4-14-2198-s001.docx-4-Interaction_1
Genes (7): CYP2C8, CYP3A5, CYP3A4, UGT1A1, CYP1A2, CYP2C9, CYP2B6
